Paper: PMC9833226
Source: Rummagene, which extracts columns of genes from supplementary tables. Genes are given as human symbols even where the study used another organism, and not in the table's order.

Column: mmc1.docx-3-HGNC_approved_gene_symbol
Caption: Multimedia component 1
Genes (18): ABCA1, ABCG5, ABCG8, ALMS1, APOA1, APOA5, APOB, APOC2, APOC3, APOE, CREB3L3, GPIHBP1, LDLR, LDLRAP1, LIPA, LMF1, LPL, PCSK9

Column: mmc1.docx-4-Gene
Caption: Multimedia component 1
Genes (6): ABCA1, APOA1, APOC3, LDLR, LDLRAP1, PCSK9
